Gene lists read by software from the paper's tables and supplementary files (Rummagene). Names were converted to human gene symbols, whatever the organism studied; row order is not kept.

Genes (11): ANXA2 CLDN1 CLDN5 GAPDH IL6 MFSD2A MMP2 MMP9 OCLN SCARB2 TJP1
Column: fimmu-16-1583768.nxml-Table_1-Primer_name

Paper: PMC12241082
